Gene lists read by software from the paper's tables and supplementary files (Rummagene). Names were converted to human gene symbols, whatever the organism studied; row order is not kept.

Genes (17): ARNT, ATF3, ATF7, BCL6, BRCA2, CREB1, CREM, E2F7, EGR2, ELK1, ERG, ESR2, ETS1, ETV4, FOSB, GLI3, HIF1A
Column: 1757-2215-7-9.pdf-3-Transcription_factor

Paper: PMC3902002
